Source: Rummagene, which extracts columns of genes from supplementary tables. Genes are given as human symbols even where the study used another organism, and not in the table's order.

Genes (5): SFTPA1 SFTPC SFTPD SFTPA2 SFTPB
Column: 12890_2013_Article_625.nxml--Gene
Caption: from healthy lung tissue surrounding the tumor obtained from patients during lung resection (Table **7**)  Summary of selected gene expression levels according to insulin administrationMeanSFTPA1SFTPA2SFTPBSFTPCSFTPD

Paper: PMC4271408
